Paper: PMC5543083
Gene lists read by software from the paper's tables and supplementary files (Rummagene). Names were converted to human gene symbols, whatever the organism studied; row order is not kept.

Column: 41467_2017_268_MOESM2_ESM.xlsx-Feedback_loops_in_E2F1_map-Unnamed_1; 41467_2017_268_MOESM2_ESM.xlsx-Feedback_loops_in_E2F1_map-Unnamed_4; 41467_2017_268_MOESM2_ESM.xlsx-Ranking_score_in_bladder_cancer-Unnamed_1; 41467_2017_268_MOESM2_ESM.xlsx-Ranking_score_in_bladder_cancer-Unnamed_4; 41467_2017_268_MOESM2_ESM.xlsx-Ranking_score_in_breast_cancer-Unnamed_1; and 1 more
Caption: From the E2F**1**  Supplementary Data 1
Genes (70): CCNB1, CCNB2, MAP2K2, AR, CDK4, MAPK14, CSNK1A1, CREBBP, E2F3, HIC1, CDC25A, BRCA1, HIF1A, CDC6, GLI1, BCL2, CDKN1A, CHEK1, HDAC1, CDK1, BMI1, SMAD2, CASP3, ATM, CCNE2, CEBPA, CDH1, BRD7, GSK3B, CHUK, DNMT1, E2F1, YWHAB, CCNE1, CCND3, AXIN2, ELF4, PPP2CA, CENPA, ATR, CBX5, BTG3, JUN, CUL1, DDX5, DNMT3A, APC, CCND1, GLI2, MYC, CHEK2, SIRT1, ASH2L, CDKN2A, CCNA2, FOXO3, SMAD3, AKT1, EGLN3, MDM2, MAPK8, CDK2, SMAD4, EGLN1, LEF1, BIRC2, AURKA, MAP2K1, CDC20, E2F2

Column: 41467_2017_268_MOESM2_ESM.xlsx-Feedback_loops_in_E2F1_map-Unnamed_2; 41467_2017_268_MOESM2_ESM.xlsx-Ranking_score_in_bladder_cancer-Unnamed_2; 41467_2017_268_MOESM2_ESM.xlsx-Ranking_score_in_breast_cancer-Unnamed_2
Caption: From the E2F**1**  Supplementary Data 1
Genes (87): SIN3A, CDKN1B, MAPK3, RBL1, SKP2, YWHAQ, NPM1, KDR, E2F2, CCND1, HIF1A, PPP1CC, RARA, CHEK1, TWIST1, PPP2R2D, CTNNB1, CREB1, E2F1, BRCA1, KAT2B, PRKAA2, TP73, YWHAZ, CDC20, SIAH1, MXD3, PPP1CB, EED, SNAI1, CDKN2A, KPNA2, PPP1CA, RELA, E2F7, ERCC1, PTPN1, E2F4, E2F5, VEGFC, CDK4, FN1, CCNE1, EGFR, JUN, TP53BP2, MYC, MDM2, EZH2, SETDB1, PPP2CB, SP1, SUZ12, EP300, FGFR1, BIRC3, FBXO5, NFKB1, RBL2, MDM4, HNRNPD, PPP1R13B, CDK2, MAPK1, TP53, ELF4, PPP2R1A, E2F6, HIC1, IGF1R, CCNA2, CDK1, RBBP4, MAP3K5, RB1, JMY, RNF2, TUBG1, PPP2CA, CIP2A, E2F3, CHEK2, TRIM28, SIRT1, GSK3B, PPP2R2A, FOXO3

Column: 41467_2017_268_MOESM2_ESM.xlsx-Feedback_loops_in_E2F1_map-Unnamed_3; 41467_2017_268_MOESM2_ESM.xlsx-Ranking_score_in_bladder_cancer-Unnamed_3; 41467_2017_268_MOESM2_ESM.xlsx-Ranking_score_in_breast_cancer-Unnamed_3
Caption: From the E2F**1**  Supplementary Data 1
Genes (90): CDC20, CUL1, CDKN1B, ZEB1, SIRT1, CDKN2A, PPP2R1B, PPP1CA, CDC25A, E2F2, RBL1, YWHAQ, PA2G4, KAT2B, CDK4, HDAC1, NFKB1, YWHAB, NCOA6, PMAIP1, FLT4, TWIST1, E2F1, E2F5, PPP2R2B, RBBP4, HDAC3, CDT1, QKI, MDM2, SKP2, FOXA1, E2F4, NFKBIA, CDKN2C, PCNA, SRC, KPNA2, EP300, SFN, EZH2, PRMT2, LEF1, SNAI1, XIAP, SP3, FZR1, PTPA, SIVA1, TP53, SIAH1, E2F3, MAX, PPP2R1A, YWHAG, CDK1, EED, ZEB2, MYBL2, NCOA3, HMGA2, UHRF2, PARP1, TRAF1, FBXO5, GSK3B, E2F6, MAP3K5, RB1, CDKN1A, POLR2A, HMGA1, SMAD4, MGA, PPP2R2A, TCF4, SNAI2, MYC, SKP1, PPP1CC, PPP2R2C, CTNNB1, YWHAE, FOXO3, PPP2R2D, PEBP4, AXIN2, HIC1, RBBP8, SP1

Column: 41467_2017_268_MOESM2_ESM.xlsx-Top_ranked_FBL_in_bladder_cance-Unnamed_1; 41467_2017_268_MOESM2_ESM.xlsx-Top_ranked_FBL_in_bladder_cance-Unnamed_4
Caption: From the E2F**1**  Supplementary Data 1
Genes (10): SMAD2, CDKN2A, SMAD3, AXIN2, BCL2, CHUK, CDH1, AKT1, E2F1, SMAD4

Column: 41467_2017_268_MOESM2_ESM.xlsx-Top_ranked_FBL_in_bladder_cance-Unnamed_2
Caption: From the E2F**1**  Supplementary Data 1
Genes (15): FOXO3, SP1, E2F1, FGFR1, RARA, CIP2A, TP53, E2F2, NFKB1, SNAI1, EGFR, RB1, MDM2, CTNNB1, SIRT1

Column: 41467_2017_268_MOESM2_ESM.xlsx-Top_ranked_FBL_in_bladder_cance-Unnamed_3
Caption: From the E2F**1**  Supplementary Data 1
Genes (20): PPP2R1A, E2F2, RB1, E2F3, PPP2R2C, FOXA1, PPP2R2B, SRC, TP53, NFKBIA, TWIST1, PPP2R1B, LEF1, SNAI1, SNAI2, SFN, MYC, E2F1, MDM2, ZEB1

Column: 41467_2017_268_MOESM2_ESM.xlsx-Top_ranked_FBL_in_breast_cancer-Unnamed_1; 41467_2017_268_MOESM2_ESM.xlsx-Top_ranked_FBL_in_breast_cancer-Unnamed_4
Caption: From the E2F**1**  Supplementary Data 1
Genes (7): BIRC2, BCL2, E2F1, CDKN2A, AKT1, AXIN2, CDH1

Column: 41467_2017_268_MOESM2_ESM.xlsx-Top_ranked_FBL_in_breast_cancer-Unnamed_2
Caption: From the E2F**1**  Supplementary Data 1
Genes (14): E2F1, BIRC3, CTNNB1, TP53, SIRT1, FOXO3, MDM2, EGFR, FN1, E2F2, RARA, GSK3B, RB1, SP1

Column: 41467_2017_268_MOESM2_ESM.xlsx-Top_ranked_FBL_in_breast_cancer-Unnamed_3
Caption: From the E2F**1**  Supplementary Data 1
Genes (16): E2F3, LEF1, TP53, FOXA1, E2F1, SNAI1, KPNA2, NCOA3, TRAF1, MDM2, SNAI2, SRC, RB1, FLT4, MYC, TWIST1

Column: 41467_2017_268_MOESM7_ESM.xlsx-EMT_map_interactions-Supplementary_Data_6_Analysis_of_Steinway_s_EMT_map; 41467_2017_268_MOESM7_ESM.xlsx-Topological_properties_of_nodes-Supplementary_Data_6_Analysis_of_Steinway_s_EMT_map
Caption: Steinway et al.34 (Supplementary Figs 3 and 4, Supplementary Table 3, and Supplementary Data **6**)  Supplementary Data 6
Genes (82): ZEB2, FOS, PEBP4, EGF, SHH, COPS6, SMAD3, TGFBR2, TWIST1, COPS4, PAK1, STAT1, RAF1, COPS8, ILK, GRB2, RBPJ, NFKB1, COPS2, SNAI2, CDH1, FZD1, AKT1, JAG1, HRAS, TGFBR1, DLL1, SMAD4, PDGFRB, EGR1, PTCH1, PDGFB, ZEB1, SUFU, HIF1A, FGFR1, SNAI1, IGF1R, FGF2, CDC42, MET, FOXC2, GSC, LEF1, GLI1, WNT1, MAP2K1, STAT3, TCF4, HGF, MAPK3, PIK3CG, PDGFRA, IGF1, GSK3B, STK36, HEY1, CTNNB1, PIK3CA, CHD1L, MAPK1, NOTCH1, SMAD2, MAP2K2, TGFB1, CHUK, COPS3, EGFR, PIK3CB, APC, SMO, SOS1, SRC, SLC39A6, BTRC, GLI2, CD44, COPS5, DVL1, LOXL3, LOXL2, AXIN2

Column: 41467_2017_268_MOESM7_ESM.xlsx-EMT_map_interactions-Unnamed_2
Caption: Steinway et al.34 (Supplementary Figs 3 and 4, Supplementary Table 3, and Supplementary Data **6**)  Supplementary Data 6
Genes (75): FOS, RAF1, BTRC, CDC42, STAT1, TCF4, NFKB1, EGFR, PDGFRB, TGFBR2, EGR1, SRC, TWIST1, MAPK3, ILK, ZEB1, HRAS, PTCH1, PIK3CB, ZEB2, JAG1, DVL1, MAPK1, SHH, SMAD4, GLI1, PDGFRA, FOXC2, SOS1, FZD1, GSK3B, DLL1, PIK3CG, COPS8, AXIN2, MET, COPS5, RBPJ, HIF1A, SNAI1, SUFU, SMAD2, MAP2K1, CD44, AKT1, SMAD3, GLI2, CTNNB1, GRB2, WNT1, CDH1, COPS3, MAP2K2, LOXL2, APC, PEBP4, LEF1, SLC39A6, NOTCH1, COPS4, LOXL3, CHUK, COPS2, FGFR1, SNAI2, SMO, STAT3, PIK3CA, COPS6, TGFB1, TGFBR1, STK36, HEY1, PAK1, IGF1R

Column: 41467_2017_268_MOESM7_ESM.xlsx-Feedback_loops_in_EMT_map-Unnamed_1; 41467_2017_268_MOESM7_ESM.xlsx-Feedback_loops_in_EMT_map-Unnamed_4; 41467_2017_268_MOESM7_ESM.xlsx-Ranking_score_in_bladder_cancer-Unnamed_1; 41467_2017_268_MOESM7_ESM.xlsx-Ranking_score_in_bladder_cancer-Unnamed_4
Caption: Steinway et al.34 (Supplementary Figs 3 and 4, Supplementary Table 3, and Supplementary Data **6**)  Supplementary Data 6
Genes (8): MAP2K1, SMAD4, CDH1, APC, AXIN2, MAP2K2, SMAD3, SMAD2

Column: 41467_2017_268_MOESM7_ESM.xlsx-Feedback_loops_in_EMT_map-Unnamed_2; 41467_2017_268_MOESM7_ESM.xlsx-Ranking_score_in_bladder_cancer-Unnamed_2
Caption: Steinway et al.34 (Supplementary Figs 3 and 4, Supplementary Table 3, and Supplementary Data **6**)  Supplementary Data 6
Genes (5): GSK3B, MAPK3, SNAI1, CTNNB1, MAPK1

Column: 41467_2017_268_MOESM7_ESM.xlsx-Feedback_loops_in_EMT_map-Unnamed_3; 41467_2017_268_MOESM7_ESM.xlsx-Ranking_score_in_bladder_cancer-Unnamed_3
Caption: Steinway et al.34 (Supplementary Figs 3 and 4, Supplementary Table 3, and Supplementary Data **6**)  Supplementary Data 6
Genes (9): ZEB1, TCF4, GSK3B, LEF1, PEBP4, AXIN2, SNAI2, CTNNB1, ZEB2

Column: 41467_2017_268_MOESM5_ESM.xlsx-Interactions_in_E2F1_map-Supplementary_Data_4_Interactions_between_nodes_in_E2F1_map_Cytoscape_version
Caption: (Supplementary Fig. 1) contains all respective family members and interactions among them (Supplementary Data **4**)  Supplementary Data 4
Genes (595): CXCL16, PRKACG, RBBP4, REL, PIK3CA, PPBP, NPDC1, HMMR, TP53BP2, FZD1, CTNNBIP1, ZBTB17, COL14A1, BCL2L11, CDK1, MCM7, KAT5, SNAPC1, CBX5, CASP9, TNFRSF1B, PIK3C2A, DUSP4, CCNE1, PPP2R2B, RBL2, DNMT1, ITGA10, GSK3B, CASP10, CDT1, AREG, SIRT1, COL19A1, IRS1, E2F3, BRCA1, CXCL17, LAMTOR5, ADCY7, TNFSF11, EZH2, ORC5, PPARD, CXCL3, E2F8, ANAPC11, FBXO5, PAK1, COL13A1, CASZ1, NR4A1, COL16A1, TGFBR1, KRAS, TRAF2, ATR, FOS, PDGFA, CXCR2, CER1, IGF2R, TRADD, CARD16, BRAP, SIN3A, TRRAP, CIP2A, VEGFA, CEBPD, THRA, CDC25A, WNT2, MNT, MTA3, CCNE2, PPP2R2D, IGF1R, E2F4, SUMO1, IHH, WNT5A, FGFR4, PIK3CB, MMP2, COL12A1, DAXX, NPM1, CHEK1, NCOA3, ITGB5, LEF1, IKBKB, SKP2, HNRNPD, ADCY9, COL25A1, ITGA6, HBEGF, SFN, DDX5, STAT1, BAK1, VCL, PA2G4, PRMT2, CCNB2, COL10A1, TGFBR2, TNFRSF21, FGFR2, PIK3R3, SMAD4, EGR1, MDM2, ARID4A, COL5A3, MCPH1, VEGFC, VTN, NCOR2, ZEB2, PTPA, WNT4, CXCL1, GNAI1, GTF2H1, COL4A3, COL17A1, CCND3, ADCY6, CSNK1A1, LOXL1, ILK, THRB, DDX53, BRD7, CDC25B, FLT4, COL1A1, RNF2, VIM, RAET1G, CDC20, MAPK3, DDB1, CXCR5, HRAS, ITGB8, NR3C1, PIK3C3, YWHAE, ARRB2, MAPK7, MAPK8, CDC25C, PRKAA2, COL4A2, BUB1, YWHAZ, GLI3, PIK3C2B, ECE1, PAWR, SP1, NFKB1, DNMT3A, JUND, ITGA4, PEBP4, ITGB1, EDN1, MCM6, AHR, ADCY8, IL1A, IL1B, COL26A1, RAD51, EDN2, PIK3R5, PIK3CG, ADCY3, ULBP2, LMNA, UHRF1, SP3, MET, CDKN2B, YWHAB, BCL2L1, COL22A1, HMGA2, COL9A2, ULBP1, MMP1, JUP, INSR, IRS4, ZEB1, SMAD7, PIAS2, CDK7, LTA, SHC3, S100A4, NSMCE3, YWHAQ, GRB2, THBS2, CREBBP, KPNB1, CDKN1B, MAPKAPK2, FOXA1, COPS5, ACKR3, PMAIP1, COL6A5, SLC9A1, GMNN, SHH, BRAF, COL9A3, HDAC8, BAX, PDGFRA, TRAF1, UHRF2, MGA, CXCL13, GSC, CDC42, PLK1, PCNA, ITGAV, BIRC2, HDAC2, YWHAH, LOXL3, MICA, EGLN3, FAS, BAD, LHX2, CDK2, RAF1, EZR, MAGEA11, TRIM16, RB1, MYB, SUZ12, ATM, RACK1, DOK1, JUN, TP53, ZNF346, KDM2A, COL4A6, CXCL12, IGF1, BIRC5, SIAH1, GLI1, COL8A1, COL4A4, CDC6, RPS3, PHF19, AKT1, NFYB, ITGA2B, SIN3B, ITGA5, PPP2R1B, PHB1, ADCY2, CTNNB1, JAG1, AXIN2, BTRC, TCF4, DDB2, GNA12, WNT7A, BRD2, NRAS, RING1, ITGB7, THBS1, PIK3R2, CDKN2A, CASP3, WNT3A, COL7A1, PPP1CA, CDK3, HDAC3, KDM5B, ERCC3, ROS1, TNFSF9, ELF4, CARM1, ARID1A, FGFR1, ARID3A, ITGB6, SOS1, RELA, FOXC2, MXD3, HMGA1, CASP8, KPNA2, TGFA, NEDD1, PPP1R13B, ITGB4, PPP2R2C, SNAI2, FN1, CDK4, ITGA2, LAMA1, JAK2, CFLAR, PTK2, MMP9, ITGA7, HEY1, NFYA, CDKN2C, TUBG1, FOXM1, ESR2, PIK3R1, COL28A1, FADD, ANAPC7, PELP1, RAD9A, PPP2CA, EGF, CSN2, COL15A1, CXCL11, TRIM28, MAP3K14, COL11A2, XIAP, IRS2, CXCL14, COL23A1, TNFRSF1A, CCNB1, CEBPA, COL18A1, PPP1CC, E2F5, NDN, EGLN1, API5, CXCR3, MYC, STK36, COL6A1, JAK3, ITGA8, AR, LIN52, FASLG, EED, E2F1, CXCL2, COPS2, USP22, ITGB3, PRKACB, RAD18, COL3A1, LOXL2, IRF3, TUBG2, SHC4, TBP, CD44, PPP2R2A, CDH1, STAT3, ITGA3, ITGA1, NRP1, MCL1, WNT3, MICB, MDM4, LAMB1, CHEK2, SHC1, TRIM63, COL6A6, KAT2B, SMARCA4, TP53BP1, GADD45A, FOSL1, SNAI1, SUFU, PIK3CD, CHD1L, SUV39H1, BIRC3, NEDD8, PBRM1, EGFR, LMNB1, SRF, SNIP1, LATS2, FZR1, ERCC1, SIVA1, COL4A5, DHH, CENPA, COL5A2, KDM1A, APC, PTPN14, NCOA7, TNF, PTPN1, VEGFB, IL1R1, ITGB2, PTEN, BID, KDR, PPP2R1A, ANAPC5, COL9A1, BMI1, MCM10, PRKACA, COL4A1, CXCR1, FGF2, HIF1A, SETD7, SMO, ADCY5, UBC, TP63, RECQL4, KMT2E, TNFSF10, NFYC, IPCEF1, CCNC, RAET1E, CDKN1A, SMAD3, ASH2L, CCNH, FOXO3, COL1A2, CXCL6, GLI2, NFKBIA, WNT1, DLL1, PLEC, ARRB1, ADCY4, AKT2, MYBL2, WNT10B, CXCL5, MAX, SP2, L1CAM, COL6A2, MAP2K2, CHUK, KAT2A, PITX1, PRRT2, TGFB1, APAF1, CREB1, CASP7, EP300, RBL1, CITED2, E2F7, BPIFB1, CXCL10, YBX1, COL8A2, CUL1, PF4, CDK6, E2F2, FOXO1, CCNA2, CXCR6, SRC, BTG3, GNA13, FGF1, ABL1, TWIST1, HELLS, RAET1L, CBX3, COL24A1, COL27A1, PDGFB, GRK2, PRMT5, GNA11, CXCR4, ITGA11, RAD51AP1, LGALS1, VHL, WNT7B, CAV1, PTCH1, NOTCH1, MAPK14, RARB, BRMS1, WNT11, GAB2, JMY, SMAD2, HIC1, ADCY1, COL2A1, QKI, PPP2CB, SLC39A6, ATF3, ITGA9, NOS3, CXCL9, BCL2, MAP3K5, CEBPE, NR2F2, RARA, RBBP8, KLF6, EDNRA, YWHAG, HGF, COL6A3, NCOA6, PAX8, DVL1, HDAC1, NRIP1, MAP2K1, CXCL8, COL21A1, COL20A1, TP73, CCND1, SETDB1, HSPA5, RBPJ, MAPK1, HCFC1, WNT2B, CYCS, DYRK1A, POLR2A, COL11A1, COL5A1, ULBP3, E2F6, PDGFRB, PARP1, ESR1, FGFR3, PPP1CB, ARNT, AURKA, SHC2, SKP1, JAK1

Column: 41467_2017_268_MOESM5_ESM.xlsx-Interactions_in_E2F1_map-Unnamed_2
Caption: (Supplementary Fig. 1) contains all respective family members and interactions among them (Supplementary Data **4**)  Supplementary Data 4
Genes (627): ECE1, PITX1, BRMS1, PAK1, CCNB1, CSN2, MCM7, PTPA, MAT2A, POLA1, COL1A2, ANGPT1, EDN1, JUND, WNT5A, FZR1, KIF2C, JMY, SMARCD1, HRAS, KLF10, TK1, RBL2, TRAF2, WNT7B, IKBKB, YBX1, FLT1, KDM1A, PPP2R2C, CDC42, NFYB, SMARCD3, PPP1CB, COL6A2, KRAS, HIC1, NOS3, MMP1, PTPN1, RAD51AP1, COL5A3, BRD7, PIK3C3, PMAIP1, DOK1, ITGA1, CCNA2, DHH, SERPINB5, BTRC, SUFU, NCOA3, CXCR2, CASP3, GNA11, ARNT, COL4A1, RBBP4, SELE, COL1A1, KPNA2, AXIN2, FOXM1, CTNNBIP1, NRP1, DVL3, KDR, ZNF451, GADD45B, ITGB1, FGF2, SUZ12, MAX, ILK, ADCY2, SP1, TWIST1, PTTG1, UNG, UBB, PURA, ZEB2, TOPBP1, IGFBP6, RAD9A, EGR1, ZEB1, PIK3CG, UXT, NANOG, FASLG, E2F2, COL15A1, SMARCA2, CTSV, SOS1, AURKB, IGF2R, RAD18, IGFBP3, GJB2, CHEK1, CASP8, EDNRA, COL4A4, CXCL16, LOXL2, TCF4, PLCB3, TWIST2, RAET1L, IL1A, SNX19, WNT10B, ITCH, BCL2L2, MAPK3, BIRC2, FOXO1, IL1R1, ARHGEF11, COL4A6, CASP7, PPP2R1B, USF2, DVL1, SNIP1, CYCS, CDKN1B, MDM4, HDAC1, LHX2, RAET1G, TNFRSF10C, HSPA5, RAD51, COL27A1, CXCR5, STAT3, GLI3, NPAT, PPP1CA, PHB1, IGFBP7, MCL1, API5, PBRM1, TNFSF10, MAPKAPK2, ATF3, SP3, FAS, LATS2, VEGFC, ERBB2, SMARCA1, CCNB2, RPRM, KLF6, BIK, TNFRSF10A, BAD, RBPJ, UNC5D, TUBG1, CDC20B, E2F8, PFKFB2, E2F1, HNRNPD, XIAP, PLCG2, SETDB1, COL4A2, STAT1, MAPK8, COL9A2, AKT2, ESR1, ACTN4, RELA, TNFRSF21, POLR2A, FZD1, BRAF, SIN3A, UHRF2, BAK1, CDK1, DTL, DDX11, CCNE1, SLC39A6, PCNA, ITGA5, SMAD4, APC, LEF1, NUSAP1, COL9A3, DNMT3A, DIRAS3, TP73, PDGFRA, CCND1, COL5A2, E2F5, FHIT, MCM8, TEAD3, HEY1, MCM3, MICA, ASH2L, COL6A6, SHC3, PLCG1, ELF5, GAB2, MXD3, ARID3A, EGLN3, MYBL2, PPP2R2A, ATAD2, LIN37, GLI2, HSP90AA1, PIK3C2A, PA2G4, GSK3B, PLK1, NFKBIA, SIRT1, TRRAP, TRIM28, SMAD3, CEBPA, ULBP3, SMARCA4, CHEK2, NPM1, ERCC3, PARP1, E2F7, JAG1, PNRC2, E2F3, HMMR, PIK3C2B, BOK, LGALS1, EED, SHC1, SNAI1, PIK3CB, IL1B, PPP2CA, CES1, HIF1A, WNT3, MCM6, ITGA9, RAET1E, YWHAB, IGFBP1, VHL, CASP10, BNIP3, E2F4, SRSF2, CBX3, SCAF11, CCNG1, THBS1, FSHR, CDK6, BMP4, BBC3, LOXL3, TIGAR, JAK2, GMNN, PAWR, SFN, COL6A3, COX4I1, HDAC2, RAF1, PPP2R1A, RPA2, TGFA, MCAM, COL28A1, PITX2, HMGA1, CENPA, PIK3R5, MAPK14, STMN1, PIK3CD, IGF1, COL14A1, L1CAM, ARID1B, SMAD2, TGFBR1, NRAS, TRADD, THRB, SETD1A, FADD, MTA3, JUN, CAV1, IPCEF1, PIAS2, CHUK, PERP, BAX, ITGB4, KCNH1, SRF, ABCB1, TNFSF11, PTK2, BCL2L1, KMT2A, HLTF, SHC2, NR3C1, CDCA4, SMO, CDKN1A, PFKFB1, DDB1, GNA12, COL9A1, DLL1, CYC1, LIMA1, CASP6, DNMT1, SKP1, MELK, HRK, CXCR4, SIN3B, EP300, MAP3K5, DDIT3, BUB1, LIN9, TOP2A, CASP9, EIF2AK2, PPP1R13B, MGA, FOS, CDKN1C, AHR, E2F6, COL13A1, TFDP1, ARID1A, SERPINB2, PELP1, VEGFA, ANGPT2, EGLN1, CTNNB1, COL12A1, AR, LIN54, MYB, TGFBR2, PRKAA2, VIM, ITGB8, ATM, RB1, COL24A1, PDGFB, YWHAQ, ATP5PF, PPP1CC, AKT1, GRB2, COL7A1, COL4A3, IHH, NBN, BIRC3, COL8A2, CCNE2, CSNK1A1, CXCR6, IRS1, CDC25C, DVL2, NR2F2, TNFRSF1A, NCOA6, ACOT13, QKI, TNFRSF10B, PTEN, ULBP2, SNAI2, CXCR1, DDX5, BMI1, SUV39H1, FLT4, COL8A1, PPARG, COL3A1, TNFRSF1B, JUP, PIK3R2, DYRK1A, YWHAG, WNT2, AURKA, CUL1, DHFR, ACTG1, EXOSC8, COL18A1, PPP2CB, FOXC2, SKP2, EI24, SIVA1, MCM10, CIP2A, MAP3K14, RRM2B, HDAC3, RBM25, PRKACG, CDKN2A, TP53AIP1, BRCA1, COL5A1, IRS4, COL6A1, TERT, ITGB3, SHH, VTN, MMP2, FOXO3, ERCC1, CDT1, ATOH1, SMARCD2, DBF4, CXCL12, RBBP8, WWOX, IGFBP5, CDC20, CCNA1, UHRF1, CARD16, KAT2B, IRF9, MAPK1, SHC4, MMP9, RNF2, COL26A1, FOXA1, COL11A2, MYCN, EGFR, MNT, NOTCH1, NCAPD2, HELLS, COL2A1, YWHAZ, COL4A5, IGF1R, CREB1, COL23A1, WNT2B, RBM38, WNT3A, TSC2, TNF, PARP9, PIK3CA, RARA, PEBP4, STK36, MAP2K1, NFYC, SSR4, KAT2A, CDC25A, PIK3R3, ABL1, CDK2, PLEC, COL17A1, PDGFRB, PIK3R1, CD44, NELL2, COL10A1, CDK4, PRKACA, POLE2, MAPK7, TP53INP1, ULBP1, YBX3, COL22A1, BIRC5, CDKN2C, NR4A1, SRC, CXCR3, FGFR2, CD2AP, SNRPE, NFKB1, FGFR1, MYBL1, NFYA, USP37, TRAF1, BCL2L11, COL11A1, TP63, JAK3, MET, CDCA7, FGF9, TNFSF9, MYC, KLRK1, TGFB1, DDB2, FGFBP1, GPBAR1, HBEGF, XRCC6, VEGFB, PTGS2, COL6A5, COL19A1, DAXX, STAT5A, COL21A1, YWHAE, CDC25B, IGFBP4, TP53BP2, APAF1, JAK1, LIN52, CDC6, PDK4, RPL8, ATR, HMGA2, PRKACB, PPP2R2D, ELF4, IGFBP2, PRMT2, ANK1, FN1, MDM2, CCND3, PTCH1, ARID4A, GNA13, EZH2, PLAU, FBXO5, GADD45A, BTG3, CDH1, BCL2, COL20A1, PPP2R2B, GNAI1, RBL1, MAP2K2, CXCL9, TP53, SLC9A1, BID, DAPK2, TNFRSF10D, IRF3, SIAH1, ITGA11, DUSP2, MICB, WNT7A, COL25A1, SMARCB1, CBX5, ISYNA1, RPL32, IRS2, YWHAH, PIM1, SERPINE1, IGF2, CREBBP, BCL2A1, WNT1, ACKR3, CDKN2B, WNT11, GLI1, CER1, WNT4, KPNB1, COL16A1

Column: 41467_2017_268_MOESM5_ESM.xlsx-Topological_properties_of_nodes-Supplementary_Data_4_Topological_properties_of_the_nodes_present_in_E2F1_interaction_map
Caption: (Supplementary Fig. 1) contains all respective family members and interactions among them (Supplementary Data **4**)  Supplementary Data 4
Genes (754): AURKA, IGF2R, COL12A1, KRAS, BRAF, ITGA11, ITGA9, ITGB6, PPP1R13B, SLC9A1, PA2G4, ITGB3, NCAPD2, LIN52, CDKN1B, SERPINE1, BPIFB1, GAB2, TGFB1, ADCY6, NOS3, COL1A2, JAK2, FGF2, YWHAH, CD2AP, POLA1, COL17A1, COL8A1, MCAM, MMP9, NUSAP1, SMO, BIRC3, UHRF2, SP1, PHF19, TP53BP2, IGF2, PELP1, PTGS2, PRMT5, PARP9, SMAD3, UXT, CDC25A, CTSV, ITGA5, ZEB2, NPM1, ADCY7, CAV1, TCF4, PAWR, COL4A1, FGFR3, ILK, LAMA1, RPA2, TGFBR1, MAPK14, ABL1, ADCY4, WWOX, UHRF1, CASP7, IRS1, DOK1, PIK3C3, API5, ATAD2, CXCR1, EGLN3, TNFSF10, CREB1, KLF10, SHH, TUBG2, RAD18, L1CAM, SHC3, CASP9, PIK3R3, MCM7, MET, IRF3, YWHAZ, ANGPT1, MAX, BCL2A1, AKT1, FGFR2, CDK4, BRCA1, CDCA4, KAT2B, WNT3, IKBKB, ROS1, LATS2, MMP2, PDGFB, ELF4, COL22A1, ANK1, ITGA3, HSP90AA1, ATR, FN1, MYB, SP2, ULBP3, BCL2L1, SMAD7, SMAD2, NR2F2, ITGA1, NEDD8, ATM, GSC, SERPINB5, NRAS, CXCL9, SMARCD2, FHIT, COL5A3, NCOA3, PLCB3, ZEB1, RPL8, PAX8, E2F8, CASP10, ECE1, WNT2B, JAK1, ITGA10, COL4A4, IGFBP3, IRS4, FOXO3, PRKAA2, IGFBP7, COL9A2, MGA, BTRC, FZR1, VHL, QKI, USP37, SMAD4, IPCEF1, ACOT13, CXCL14, NEDD1, MAPK7, CD44, CEBPE, ITGA6, COL5A2, RPS3, EDN1, ISYNA1, RBM25, ADCY8, COL6A1, ITGB4, CARD16, SNAPC1, PIK3CD, IRS2, ATOH1, COL21A1, JMY, CSNK1A1, CCND3, MYBL2, ITGB5, ERBB2, PIM1, KDM5B, ZNF346, VEGFB, ARNT, LOXL3, LOXL1, TWIST1, MCM8, COX4I1, AXIN2, RBBP4, NCOA6, BMP4, VCL, CCNC, SUV39H1, SETD1A, BCL2, NFKBIA, VTN, STMN1, ASH2L, GNA12, RAET1E, COL20A1, BCL2L11, USF2, USP22, CHUK, FSHR, AHR, RBL1, IGFBP1, CDK1, S100A4, PIK3R5, CXCL11, ITGA7, TGFA, TSC2, COL11A2, EGR1, MAT2A, PFKFB1, CFLAR, MELK, CDKN2B, CTNNBIP1, HIF1A, MAP2K2, CDKN2C, TNFRSF10B, XIAP, KPNB1, BAX, COL8A2, DAPK2, NCOR2, CDK3, ITCH, RBBP8, CUL1, RBM38, BRMS1, GTF2H1, TRAF1, PIK3R2, SHC2, CHD1L, SSR4, CDH1, ORC5, RAET1L, GLI2, RAD51AP1, PRKACA, LMNB1, CDK2, ATF3, BBC3, MAPK8, FOXO1, ADCY3, MDM2, IL1R1, COL4A5, WNT4, ACTN4, NCOA7, NANOG, INSR, COPS2, CCND1, SRSF2, COL4A6, RECQL4, ACKR3, LEF1, TP53AIP1, NOTCH1, SUZ12, COL23A1, POLR2A, WNT7B, SIAH1, KAT5, ATP5PF, PMAIP1, KLRK1, SRF, CDK6, TNFRSF1B, PCNA, RACK1, CES1, COL7A1, E2F1, TFDP1, RNF2, WNT1, CIP2A, COL9A3, TNF, ITGB8, COL11A1, HNRNPD, PIK3C2A, TP63, FBXO5, STAT3, PPP2CB, FGFBP1, RPL32, CYCS, BCL2L2, FOS, PAK1, CXCL1, MCPH1, SIRT1, CHEK1, FLT4, TP73, TK1, PHB1, CCNE1, WNT3A, UBB, COL16A1, HMMR, MAP3K5, PLAU, PLCG2, FGF1, GRK2, JAG1, PIK3C2B, WNT5A, CHEK2, THRA, KMT2E, SFN, PURA, IGF1, FOXM1, CDC6, DDX53, CXCL2, CDK7, ANGPT2, BRAP, CDC20, PERP, UBC, MYCN, DDIT3, DHH, MICA, CXCL5, PPP1CC, CDKN2A, ESR2, TNFSF11, HEY1, DVL1, PIK3CB, ESR1, BMI1, CBX3, COL14A1, PPP2R2D, HMGA1, ADCY9, SMARCA4, CDCA7, NR3C1, LOXL2, MYC, CASZ1, LMNA, ITGA4, EED, ITGB1, GADD45A, E2F3, COL6A6, XRCC6, RARA, CCNB1, JUN, CCNA1, PRKACB, ACTG1, SNAI2, STAT5A, LAMTOR5, IGFBP4, REL, VIM, TGFBR2, COL26A1, PDGFA, TRAF2, EXOSC8, PFKFB2, GRB2, NBN, BOK, LIMA1, LIN37, PIK3CG, MYBL1, ZBTB17, SNX19, HIC1, PLEC, CXCR3, JUND, GJB2, COL9A1, PIK3R1, WNT7A, CXCR2, HRAS, FASLG, TP53, GLI3, EGF, RELA, TNFRSF10D, CXCL17, SLC39A6, ITGA2, AURKB, PTEN, RAET1G, MDM4, CDC20B, MNT, COL28A1, NFYC, SUMO1, SNAI1, AKT2, RAD51, FADD, APC, CXCL12, EI24, E2F6, BIRC5, CXCL6, ARID1A, RING1, TNFRSF10A, CTNNB1, HLTF, KCNH1, SMARCD1, ULBP1, PRMT2, THBS2, YBX1, ZNF451, CASP6, CXCL3, E2F5, CASP3, PPP2R2B, SMARCB1, CYC1, TNFRSF21, HDAC1, RAD9A, KDR, SERPINB2, HRK, HSPA5, PTPN14, STAT1, LIN54, TBP, GADD45B, KAT2A, RRM2B, RARB, EZH2, IGF1R, ARID3A, NDN, LIN9, HDAC3, SHC1, RAF1, PPBP, FOXC2, PDGFRA, KIF2C, CENPA, CCNG1, CARM1, PTPN1, GPBAR1, SUFU, MCM6, PDGFRB, KLF6, FLT1, COL19A1, FZD1, JAK3, HDAC8, PPARG, TNFRSF1A, EGLN1, AREG, RBPJ, PTCH1, COL1A1, BIK, FAS, RB1, ADCY1, DVL2, LGALS1, COL3A1, SETDB1, CBX5, PPP2R1B, NR4A1, TRADD, EIF2AK2, KDM1A, LHX2, MAGEA11, EZR, STK36, DBF4, DYRK1A, CXCL8, CCNA2, NPAT, COL6A5, NPDC1, UNG, LTA, ULBP2, NRIP1, RPRM, GNA11, CREBBP, NFYB, PLCG1, COL18A1, BIRC2, MTA3, CITED2, SOS1, AR, ARID4A, NSMCE3, YWHAQ, DDX5, CER1, EGFR, MXD3, TRIM63, DHFR, IHH, BNIP3, CDC25C, SMARCA1, PTK2, COL15A1, ARRB2, ELF5, TRIM16, GMNN, ITGA2B, ARRB1, CXCL10, CEBPD, PBRM1, IGFBP5, DTL, PTTG1, GNAI1, CEBPA, PIAS2, CDT1, TWIST2, COL4A3, ADCY5, SMARCD3, COL27A1, WNT10B, TNFSF9, SMARCA2, YWHAE, PIK3CA, MCL1, IGFBP2, HELLS, CDC25B, VEGFC, KPNA2, PARP1, ITGB7, CCNH, ARID1B, ERCC1, CDKN1C, YBX3, GLI1, PRKACG, SCAF11, RBL2, YWHAG, DDB2, PPP2CA, SRC, SIVA1, FOXA1, CSN2, APAF1, MAPK3, BID, LAMB1, MCM10, DNMT3A, ANAPC11, TIGAR, CDKN1A, PF4, PRRT2, SP3, TP53INP1, MICB, MMP1, NFYA, COL4A2, TOP2A, CDC42, ITGAV, PPP2R2C, PITX2, PPP1CB, PITX1, COL13A1, SKP2, MAPKAPK2, KMT2A, GSK3B, SKP1, EP300, CCNE2, DDX11, DVL3, DUSP4, TEAD3, ANAPC7, CXCR6, CXCR5, CXCR4, CCNB2, VEGFA, MAP2K1, BUB1, NELL2, JUP, TNFRSF10C, NFKB1, DNMT1, PPP2R2A, COL10A1, HBEGF, IL1A, EDNRA, DLL1, CASP8, ANAPC5, SETD7, PPARD, MCM3, TP53BP1, WNT2, TRRAP, ITGB2, PLK1, EDN2, TUBG1, COL24A1, COL6A3, DDB1, BAK1, SIN3B, SNIP1, WNT11, THRB, ARHGEF11, PNRC2, PEBP4, MAPK1, ITGA8, COL5A1, DIRAS3, CXCL16, DAXX, MAP3K14, PPP2R1A, SELE, GNA13, COL25A1, BRD2, PPP1CA, THBS1, PDK4, DUSP2, POLE2, E2F2, COPS5, TRIM28, IRF9, ERCC3, FGF9, HGF, NRP1, IGFBP6, SIN3A, IL1B, COL2A1, FGFR1, HMGA2, BRD7, YWHAB, ABCB1, FOSL1, TERT, KDM2A, COL6A2, SHC4, CXCL13, HDAC2, UNC5D, SNRPE, FGFR4, BAD, ADCY2, HCFC1, BTG3, PTPA, E2F4, TOPBP1, E2F7

Column: 41467_2017_268_MOESM4_ESM.xlsx-CellDesigner_interactions-Unnamed_1
Caption: and dissociation information to accommodate activities of protein monomers, dimers, and oligomers (Supplementary Data **3**)  Supplementary Data 3
Genes (189): CDKN1A, BID, TOPBP1, FOXM1, SMO, CIP2A, DUSP4, YWHAQ, CDKN1C, AHR, AR, CER1, STK36, HMGA1, ELF4, LHX2, BRCA1, NR3C1, TRIM16, MXD3, MYC, HRAS, GLI1, PCNA, KLRK1, XIAP, PAX8, CFLAR, PHB1, CASP10, EGFR, KPNA2, STAT3, MNT, MAP2K1, MAPK1, BIRC3, PAWR, NBN, BCL2L1, BTG3, SNAI1, NR2F2, S100A4, KPNB1, AKT1, SP1, ZBTB17, BTRC, TRIM63, E2F3, PTEN, BPIFB1, CASP3, CDKN2B, E2F1, BAX, DOK1, DDX53, TP53, KDM5B, EP300, SKP2, RB1, PA2G4, LOXL2, CDKN2A, PITX1, BAK1, RECQL4, PMAIP1, KDR, BIRC5, NFKBIA, DNMT1, DTL, ACKR3, CTNNB1, MAP3K5, MAPKAPK2, COPS5, CDK2, CASP9, EDNRA, TP73, DUSP2, JUN, FOXO1, BIRC2, DVL1, CXCR4, ZEB2, CDT1, NELL2, ATM, E2F2, FLT1, TGFB1, LATS2, ESR1, HEY1, SLC9A1, TWIST1, NR1H2, DNMT3A, IGF1R, NR4A1, PLK1, CD44, NOS3, CDKN1B, AURKA, RAD18, MAPK14, PTK2, THRA, CASZ1, ERBB2, BAD, SUFU, PTPA, RARB, TNF, ABCB1, LEF1, SELE, RARA, CEBPA, HMGA2, ZNF346, CASP8, ILK, ATR, SRSF2, CDC6, TP63, CDC25A, TUBG1, ERCC1, YBX1, HSPA5, SNAI2, IL1R1, VHL, CEBPD, CCNA2, XYLT2, SFN, NPM1, USP37, FLT4, ATF3, GSK3B, LOXL3, FZD1, SRC, HNRNPD, PTPN1, QKI, MDM2, MYBL2, FAS, USP22, BRAF, MDM4, ZEB1, UHRF1, HMMR, CCNE1, NRAS, BMI1, HELLS, GSC, GADD45A, CDKN2D, RAD9A, FOXO3, HIF1A, DDB2, FOXC2, MAP3K14, POLR2A, ZNF350, MAPK8, SIAH1, VTN, EZH2, PTCH1, RELA

Column: 41467_2017_268_MOESM4_ESM.xlsx-CellDesigner_interactions-Unnamed_3
Caption: and dissociation information to accommodate activities of protein monomers, dimers, and oligomers (Supplementary Data **3**)  Supplementary Data 3
Genes (331): SERPINB5, ABCB1, AHR, ANGPT2, TERT, RBBP4, CDK2, SUZ12, STAT3, SIRT1, VHL, PERP, ZEB1, SHH, MAP3K5, PPARG, CEBPA, ATF3, RAD51AP1, JAG1, CDKN1B, THBS1, DTL, CDT1, RAD51, UNG, PPP1R13B, RRM2B, NBN, FLT1, ITCH, PCNA, ATOH1, GAB2, E2F2, NRP1, KAT2B, USP22, FN1, KPNA2, PELP1, APAF1, EED, MXD3, FOXO1, RBBP8, CENPA, DBF4, AXIN2, CDKN2C, BCL2L1, PTEN, BOK, SERPINE1, CDCA7, PARP9, YBX3, CTNNBIP1, MYB, CDKN2A, DOK1, DDIT3, PITX1, PTGS2, NUSAP1, CDKN2B, HRAS, SNAI1, EGFR, AKT1, CYC1, RPRM, FLT4, LOXL3, CER1, MCL1, BAX, CARD16, PRKAA2, PLK1, DNMT1, CCNE1, NR1H2, FGFBP1, HSPA5, EGLN1, DIRAS3, SELE, BRAF, HELLS, CASP9, WWOX, RBM38, MYCN, LGALS1, SKP2, ZNF451, TOPBP1, ACKR3, SRSF2, E2F1, CASP10, PAWR, GJB2, HDAC1, CCNA2, CCND1, BIRC2, MAPKAPK2, CDH1, PPP1CA, BIRC5, TP53INP1, LHX2, EXOSC8, CCNG1, RPA2, BRCA1, BCL2L11, MDM2, ERBB2, ATM, CDK1, CDC20B, VTN, UBB, ZBTB17, BCL2, KCNH1, RB1, VEGFC, SNRPE, MAPK8, EZH2, HEY1, ESR1, QKI, CDCA4, FSHR, ACOT13, POLA1, MCAM, DUSP2, JUN, CDKN1C, VEGFB, FGFR1, CREB1, HMGA1, CD2AP, KLRK1, SIVA1, FAS, E2F3, POLR2A, MDM4, BBC3, CDC42, THRA, HRK, UHRF1, FBXO5, DDB2, PTTG1, CDC25A, TP53AIP1, TP53, HMGA2, FASLG, MAPK1, ECE1, NR4A1, MAT2A, CBX5, TUBG1, SFN, ILK, ATP5PF, ACTG1, CHUK, RECQL4, BCL2A1, PURA, CASP7, NCAPD2, CXCL12, TRIM28, ACTN4, BAK1, PTK2, CASP8, LOXL2, IKBKB, BTG3, PFKFB2, GADD45A, SUFU, TOP2A, RPL8, VIM, TGFB1, NFKB1, CCNB2, DDX11, RBM25, ANGPT1, CASP6, SMO, CDC20, ATAD2, KLF10, BIRC3, TP73, CDC6, DHFR, MYBL2, TFDP3, AR, NOS3, CDK4, SNX19, NRAS, NFKBIA, HIC1, PDK4, CASP3, RAD18, ARID3A, GMNN, VEGFA, FOXO3, CDC25B, PLAU, MELK, EIF2AK2, GPBAR1, TIGAR, PEBP4, ZEB2, TSC2, UXT, HNRNPD, ELF4, CTNNB1, KDR, JMY, CCNE2, EI24, ERCC3, BNIP3, FOXC2, NCOA3, ERCC1, PTPA, DLL1, BUB1, NELL2, CDKN2D, RRP1B, FZD1, CIP2A, PNRC2, HMMR, CCNB1, E2F6, DVL1, EAPP, EP300, PMAIP1, IRF3, STK36, PDGFB, HSP90AA1, HIF1A, TK1, GLI1, UNC5D, LIMA1, MMP9, BAD, PTCH1, FHIT, CTSV, TNF, PTPN1, DYRK1A, IRF9, SRC, TP53BP2, CD44, MAP3K14, IL1R1, RPL32, GSK3B, BID, SSR4, IGF1R, CXCR4, MAP2K1, FOXM1, MET, SLC9A1, XYLT2, ATR, PHB1, USP37, BRD7, TWIST1, AURKB, SIAH1, SNAI2, NPM1, ISYNA1, LEF1, KIF2C, EDNRA, POLE2, MAPK14, BMI1, MYC, KPNB1, IGFBP3, CDKN1A, UHRF2, COX4I1, RAD9A, AURKA, CCND3, STMN1, NPAT, FGFR2
